Source: Rummagene, which extracts columns of genes from supplementary tables. Genes are given as human symbols even where the study used another organism, and not in the table's order.

Genes (40): CASP8AP2, H1-2, H1-3, H1-4, H1-5, H2AC11, H2AC12, H2AC15, H2AC16, H2AC17, H2AC19, H2AC20, H2AC21, H2AC25, H2AC4, H2AC7, H2AC8, H2AJ, H2AX, H2BC11, H2BC12, H2BC13, H2BC14, H2BC15, H2BC17, H2BC21, H2BC26, H2BC3, H2BC5, H2BC9, H3C10, H3C2, H3C4, H3C7, H3C8, H4C13, H4C16, H4C6, H4C8, H4C9
Column: 1476-4598-11-1.nxml--Gene_Symbol
Caption: between a probe and a gene as requiring a BLAST score of at least **1**  Histone transcripts show altered levels following silencing of CASP8AP2/FLASHCASP8AP2HIST2H4A/HIST2H4BHIST2H2AA3/HIST2H2AA4HIST2H2AA3/1HIST2H2BEHIST2H2BE2HIST2H2ACHIST2H2ABHIST3H2AHIST3H2BBHIST1H3BHIST1H2ABHIST1H2BBHIST1H1CHIST1H2BCHIST1H1EHIST1H2BDHIST1H2BEHIST1H3DHIST1H2AD4HIST1H2BFHIST1H2BGHIST1H2AEHIST1H1DHIST1H4FHIST1H3FHIST1H2BHHIST1H3GHIST1H2BIHIST1H4HHIST1H2BJHIST1H2AGHIST1H4IHIST1H2BKHIST1H2AHHIST1H2BLHIST1H3HHIST1H2AJ/7HIST1H2AIHIST1H2AJ/HIST1H2AIHIST1H2BMHIST1H2AKHIST1H2BN8HIST1H2ALHIST1H1BHIST1H4LHIST1H2AMHIST1H2BOHIST4H4H2AFXH2AFJ

Paper: PMC3281783
